Paper: PMC3568997
Gene lists read by software from the paper's tables and supplementary files (Rummagene). Names were converted to human gene symbols, whatever the organism studied; row order is not kept.

Column: v1.xml-Table_1-Locus
Genes (9): IL12B, IL23A, IL23R, NFKBIA, REL, TNFAIP3, TNIP1, TRAF3IP2, TYK2
